Gene lists read by software from the paper's tables and supplementary files (Rummagene). Names were converted to human gene symbols, whatever the organism studied; row order is not kept.

Genes (11): ICAM1 IL1B IL18 IL2RB ITK IL24 CEACAM1 CCL5 SPRR2A TNC IL10RA
Column: ijms-20-01949.nxml--Gene_Symbol
Caption: [31] and found that IL-13Rα2 was remarkably reduced in THP-1/IL-32θ when compared to THP-1/EV (**Table 1**)  List of Interleukin (IL)-32θ down-regulated genes identified by microarray analysisSPRR2ACCL5CEACAM1IL13RA2TNCITKMIR221IL10RAICAM1IL2RBIL24IL18IL1BIL13

Paper: PMC6514684
